Gene lists read by software from the paper's tables and supplementary files (Rummagene). Names were converted to human gene symbols, whatever the organism studied; row order is not kept.

Genes (15): DHFR, DHODH, FTH1, FTMT, GCH1, GPX4, HMOX1, KEAP1, LCN2, LOX, NCOA4, PEBP1, SLC40A1, STAT3, TFRC
Column: main.nxml-Table_1-Metabolic_pathway

Paper: PMC11873008
